Paper: PMC4225069
Gene lists read by software from the paper's tables and supplementary files (Rummagene). Names were converted to human gene symbols, whatever the organism studied; row order is not kept.

Column: v1.xml-Table_1-Gene
Genes (18): EXT1, EXT2, GPC1, GPC2, GPC3, GPC4, GPC5, GPC6, HS6ST1, HS6ST2, NDST1, NDST2, NDST3, NDST4, SDC1, SDC2, SDC3, SDC4
